Paper: PMC11410945
Source: Rummagene, which extracts columns of genes from supplementary tables. Genes are given as human symbols even where the study used another organism, and not in the table's order.

Column: 41598_2024_70822_MOESM1_ESM.pdf-3-gene_id; 41598_2024_70822_MOESM1_ESM.pdf-3-gene_name
Genes (19): ADGRE1, CAV1, CAV2, DEGS1, FRMD4B, FXYD5, HPSE, IER3, IFI16, IGFBP4, IL1R1, ILDR2, MILR1, MOGS, NCSTN, NRIP1, PLPPR2, RIN3, SHROOM4

Column: 41598_2024_70822_MOESM1_ESM.pdf-4-gene_id; 41598_2024_70822_MOESM1_ESM.pdf-4-gene_name
Genes (10): CAV1, CRIM1, DDX23, FLNB, FRMD4B, GGH, IFI16, IGF2, KPNA2, TIMM17A

Column: 41598_2024_70822_MOESM1_ESM.pdf-5-gene_id; 41598_2024_70822_MOESM1_ESM.pdf-5-gene_name
Genes (8): CXCR4, DUSP4, GNG8, IGFBP4, NOTCH3, PAPPA, PLPPR2, TIMP3

Column: 41598_2024_70822_MOESM1_ESM.pdf-6-gene_id; 41598_2024_70822_MOESM1_ESM.pdf-6-gene_name
Genes (31): ACADM, ATP6V0E1, C11orf58, CCDC82, CD164, CMPK1, CMTM6, DCLRE1A, DYNLT3, EMD, FTL, GLUL, GOLT1B, HAT1, HMGB1, HPCAL1, IFT25, ITGB3BP, LEPROT, LIMK1, LIMS1, MAST4, MBNL1, MOB1A, NRGN, SDCBP, SNX3, SREK1IP1, TMED4, TTYH3, YWHAZ

Column: 41598_2024_70822_MOESM1_ESM.pdf-6-gene_id_1; 41598_2024_70822_MOESM1_ESM.pdf-6-gene_name_1
Genes (26): ABLIM3, ARHGAP45, BIN1, CAV1, CYC1, DMTN, FAM110A, FBXO48, FRMD4B, FURIN, IGFBP4, INAFM2, KIF3B, LRRC8B, MED16, NINJ1, OSTF1, PEAR1, PLPPR2, SERPINE2, SLC38A5, TARDBP, TEX9, TOM1L1, ZDHHC5, ZNF586
